Paper: PMC4401551
Source: Rummagene, which extracts columns of genes from supplementary tables. Genes are given as human symbols even where the study used another organism, and not in the table's order.

Column: pone.0123316.s016.xlsx-Sheet1-Unnamed_1
Caption: the microarray results in terms of the trends in gene changes (as shown in **S3 Table**)  Verification of Gene Expression Changes in AG1522 12 h and 24 h after Irradiation.(XLSX)  Click here for additional data file
Genes (7): RRM1, GDF15, TXNIP, FOS, JUN, EGR2, CDC6
